Gene lists read by software from the paper's tables and supplementary files (Rummagene). Names were converted to human gene symbols, whatever the organism studied; row order is not kept.

Genes (35): AKT3, CD44, CDH1, CDH12, CDH2, CDKN2A, DKK1, DKK3, FRAT1, FZD2, FZD5, FZD7, FZD9, GJA1, MMP7, PPM1J, PPP2R2C, PPP2R3A, SFRP1, SMO, SOX10, SOX13, SOX7, SOX9, TCF7, TCF7L1, TGFB1, TGFB2, TGFB3, TGFBR2, TGFBR3, TLE4, WNT10A, WNT5A, WNT5B
Column: 1479-5876-11-280-S1.xlsx-Wnt-Canonical-path_txt-Symbol
Caption: Previous studies have shown that Wnt pathway genes are upregulated in TNBC tumors [**1**]  Additional file 1: Table S1List of genes differentially expressed in TNBC cell lines in microarray analyses for Wnt pathway genes  Click here for file

Paper: PMC4228255
